Source: Rummagene, which extracts columns of genes from supplementary tables. Genes are given as human symbols even where the study used another organism, and not in the table's order.

Genes (67): LRP1B CEMIP ALPK2 VWC2 ZP2 NETO2 CDRT15 OTUD6A GABRE CRYM GABRA4 OTOR FRMD6 CFH ANKS4B PDE4D PPP1R1B CYP7B1 TNFRSF11B TEX47 R3HDML PLPP1 ZIC3 CPM SLC18A2 SLCO2A1 SLC1A3 NKD1 MATN3 COLEC12 CPSF6 ROBO3 NOVA1 CHL1 C21orf91 PLAAT4 HSPA2 KIZ FMO2 ARHGAP6 TNFRSF19 IGFBP5 MRO DAOA GABRB1 AK4 RIPOR3 GFPT2 AK5 PRKACG CRISPLD1 RANBP3L NCALD NPAS3 APOD NID1 ZFHX3 TANK COCH CDH11 ADAMTS20 SPARCL1 TBX18 CALCRL POSTN PDZRN3 CSF1
Column: 41593_2026_2432_MOESM2_ESM.xlsx-Supplementary_Table_2-Unnamed_14

Genes (821): EIF4E MDK TMEM128 MANBAL CDH9 GHITM CASD1 RPL4 DGCR6L GALNT4 MRFAP1 RPS11 CREB1 FGF14 B4GAT1 DDX47 PHF6 TMEM185A SCUBE1 EPHA7 RO60 DDX60 VCPKMT ANKRD50 EEF1G SERPING1 TTC6 OOEP UBL5 TRIR FAHD2A PCDHB15 TGFBR3 LIN7A SF3B5 COX7C ADPRM RAB13 RBIS CRBN WDR83OS RPL10A SPTY2D1 THUMPD2 RPL18 ERP29 TMEM218 SELENOH RPL18A ARLN OGFR RPS15 METTL3 RPS29 FIBP LTV1 AURKAIP1 FKBP3 ABCE1 KDSR ERAL1 IL13 EDEM3 PHB2 FBXO9 NADK2 PLEKHF1 NR2F1 SLC60A1 DMAC1 SH3D19 RLIM PTMS TMEM160 NACA RPL6 LDAH ESF1 CCDC167 YIPF3 RPL3 SHPRH TIMM17B RRAGA NDUFB3 ZNF514 RPUSD4 RPLP0 RPL23 PPWD1 PCYOX1 DCAF16 NAF1 EIF1B TMTC2 SCAF11 MKX VEGFC RPL10 VPS36 NONO POLDIP2 PLEKHH2 SRI EMCN GSTM5 RPL36A HNRNPA2B1 FTH1 RPS3 SMIM30 RPS5 SIX6 PPM1K RSL24D1 HIBADH RCBTB2 TMA7 WSB1 PPP1CC C8orf88 PDLIM4 TNFRSF21 MYL6 CCT6B CPD ULBP1 MYL6B NOP10 RNF14 SRM EFNB2 ZFP1 HIGD2A KLF9 CXADR FAP LSM3 ZNF446 PSMA3 KRTCAP2 RPL9 MARCKSL1 BROX ROBO2 FLNC ZNF529 SNAP25 CHTOP ANKRD36B TJP1 IARS2 CRYBG3 ACTG1 GGCX AKR7A2 WDR36 S100A11 TOMM6 GLI4 SET BBIP1 ZCCHC9 COL13A1 LIX1L DNAJC19 CTDSP1 NECAB1 CHMP5 FDX2 UBA52 RPS6 RPL24 ZNF280C MRPL51 TRAPPC2L PLAG1 TLL2 SNAI1 EIF3D DDX49 MEGF6 RPL7A JAK3 FDXACB1 ZBTB39 SSBP2 PSENEN CDH6 RPS25 RPL8 PNRC1 PRDX5 TMEM185B DZIP1 MRM3 WBP4 ZNF335 DDX39B SI BRK1 TTC33 U2SURP NPM1 COPB2 CTDSP2 RPS2 RASL11A BLTP1 RER1 API5 MTF2 POLR3GL DDT IDH3B RPS4X CINP RPS17 EN2 GSK3A MIPOL1 ATF2 VPS28 ATP6V1F KDELR1 PTX3 CPED1 RHOBTB3 RPL28 GTPBP10 SECISBP2 CGGBP1 IER3IP1 ASB8 TUG1 VMA22 ATP5F1E IRX5 SELENBP1 PLEKHB2 ABT1 ATP5PB MIF TRIM31 USP46 SPATA20 SERINC2 MLX ZBTB11 PDGFRA MTERF4 PSMA7 GADD45GIP1 NDUFB6 NDUFB11 CD160 SAPCD1 GPHRA SVEP1 RPS14 SAYSD1 GLRX2 RPS21 MTERF2 ROBO1 FOXO3B UCHL5 BTBD19 GAPDH ADGRA2 UTP20 MRPL22 SLC26A2 XRCC5 RPL32 FAM89B RPS16 POP5 GABARAP PSMB4 CPHXL PABPC1 GPR82 MAP1LC3A CCDC25 CNTNAP2 HNRNPK ARL4A KBTBD7 GCFC2 SUMO2 AP2M1 ORAI3 PRDM5 PSMB5 PNPLA4 NDUFB7 PLOD2 CHIA GLMN BORCS7 PUS10 JCAD RIOK1 ARHGAP20 TSPAN31 MARVELD1 SCCPDH MTMR2 PPAT MBD4 FAM53C HSP90AB1 SMIM26 ZNF22 RPL29 HSPA8 TCP1 RPS3A DPF2 PRDX1 HTR1F RPS26 DDX1 ATP6V1G1 FOXF2 ARF5 SCAND3 MTREX LAPTM4A IL9R LSM7 SAP18 CD63 G6PC3 ENY2 NOL7 FKBP7 TBP HPF1 POT1 FAU BMP5 NCBP2AS2 RIPPLY3 AGXT2 TIMM13 LAGE3 ERICH2 LGALS2 B3GALNT1 SRSF9 SSR2 POU3F1 ZBED8L SLC39A1 ITIH5 EID1 PPIB ZNF280D RPL37A GABPA PBX4 PCOLCE COLEC10 PABPC5 DTD2 ZFYVE27 HNRNPA0 SMARCAD1 PRDM6 TMEM269 PLK2 TBC1D21 QTMAN TRO SAT2 MAGEH1 GNGT2 RNF39 MAGEF1 IPO4 NUDT2 CEBPZOS PRPF31 EIF3M OSGEPL1 HCAR1 CSGALNACT2 TNPO1 LCN8 SLC5A9 TRARG1 SPRYD3 TWIST1 PPP1R35 PDRG1 KIF4B ASNSD1 RBM26 NSUN3 CTU2 UNG NDN STMP1 TTC21B RNFT1 MZT2B TFG INTS8 RPL19 THYN1 SPATA1 MEX3B MED23 GPX4 AMPD2 RPS10 ITM2B KTN1 RNF7 CLIC1 PHF14 ADARB2 PTMA FAM240C OCIAD1 MDFI RPS20 ZNF428 LPAR1 IFT80 MUSK FTL CREB5 EVI2B ARMCX1 PPP4R3B TMEM38B CBX3 COX11 RPS27A MOSPD3 RPL34 ZCRB1 FKBP10 NDRG1 ALKBH2 SPAG7 PABPC4L MDH2 CD302 CCNT2 PIAS3 RPS7 OSR2 CST3 ZNF723 ESD SRPRA RPS19 POLR3B CWC15 SF3B2 RPL23A DDX53 STMN1 LAMTOR3 SNCAIP MESP1 MTPN DUS4L RPL35 RPL31 BDH2 OPRL1 NDUFA1 GABBR1 MAGOH RPS28 FIS1 RPS8 OR51L1 TUFM SH3BGRL3 CDO1 EML4 ZNF32 OAZ1 SNX17 TRIQK CSTF1 CD81 ANAPC11 JTB DNAJC21 COX6A1 EIF2A OPALIN SERPINE2 RPS12 PGGT1B ING3 NUDT5 SOD1 ATP5F1D GRM5 DDA1 UBA5 ZNF395 VIM FBLN1 KCNT2 YME1L1 MORN2 GNG5 NDUFA13 TMBIM6 CZIB RAB31 COMMD2 EMD PLEKHS1 EIF4A2 PRKAB2 SRP14 ATP5MG CHCHD1 DEGS1 MRPS5 STRIP2 ZNF883 NKAPD1 PSMA2 TAF2 LHX4 MRPS15 CELA3A MCFD2 ACTR10 HDDC3 HNRNPA1L3 FIP1L1 ZBTB37 SUN3 TOMM22 MCCC2 ALDH1B1 GPR162 SNRPA1 ACO1 TSBP1 CSNK2B MINDY3 GTF2H5 GLRX URI1 MTCP1 THAP11 RPL13A STK3 ART1 RPS18 UHMK1 POMP EIF3F NDUFC2 TMEM147 ENOSF1 SLC25A46 POU2AF3 CA14 OXER1 BCHE EMILIN2 NKIRAS1 RPL27 CNTN1 TMEM220 PHB1 SEC61G UTP14A PIP5K1B RAB34 DECR1 LY6K LPIN2 DYNLL1 DCTN3 C1QBP POU3F3 RPL41 TAF7 S100A4 CFL2 TMED9 RPS24 EIF4A1 OST4 RPL15 AMOTL1 PAGR1 PSMB6 PEX11B RPL37 PCK2 SNRPC FILIP1L CDK4 RPL30 BTF3 EPB41L2 PCDHGC3 SNRPD1 METAP1D SNRNP200 SP5 RPLP1 COIL MED17 RPS9 OXLD1 RPL14 ASF1A OR51E2 AGO3 GPCPD1 NUP58 NDUFA8 BTG3 COQ7 FNTA TXN SNRPD2 NDUFB10 DUSP7 ASCL1 NOL12 EMC6 FBXL15 NBN GAL FBL NEUROD4 CPN2 OR5K1 GYPE TM9SF1 VPS4A WDR12 UQCRH RPL13 RBM43 EIF1 EEF1B2 PDE7B CCT7 ETDA RACK1 CYP8B1 RPL11 SH3BGRL NBAS SURF4 C1orf54 MCMBP CHAD RGS7BP UQCRB HTRA2 ZC3HAV1L ATP5PF PTPN13 CHST2 MAGED2 ELK4 MYL12A C10orf71 ID3 SMARCA5 CTDNEP1 CDK6 FNBP4 NDNF ATP2B1 SERF2 CRTAP NDUFAB1 RPL36AL APOF PCDHGA5 SCAND1 NT5C ARL14EP PRSS48 RPL27A TMEM252 LRATD1 NDUFB2 C16orf82 PRLR TPI1 TMEM97 TMSB10 C6orf120 OMG SF3B6 ZNF862 ATP1A2 NDUFAF3 RNF181 NDUFS4 GDF5 RIC1 LSM6 CYTL1 MS4A8 RFX5 COX7B CSTB POLE4 NXNL1 GSTM3 HNRNPA1 SYF2 ZNF286A LTBP4 TAX1BP3 ATP1A4 CFL1 RABAC1 ZNHIT3 TNFSF11 RAB11A VPS13B NDUFS5 RRAS FREM3 RPL22 DPPA4 KCTD12 CCN3 EEF2 AK6 RPS23 GFRAL MEA1 RPL35A HBA1 FLRT2 BTBD3 EXOC1L ORC5 CIAO2B NKX6-1 DCHS1 HSP90AA1 LSM5 OR51A7 RIOK2 SON MMP26 ZNF404 PXMP2 NDUFS2 HILPDA UBC PARP1 VMA12 PFDN5 TPRG1 SAMD1 RPL5 RPL26 TSR2 STOM HSBP1 PSMB1 EIF5A ZNF576 UNC50 POLR2K RETREG2 PMS1 DYNLRB1 KCTD3 OXGR1 RPP30 CCDC166 NAALAD2 LEF1 COX18 APEX1 NLRP7 MPG RPL36 ITM2C MRPL13 MERTK COA3 TMBIM4 RPL17 CERS2 FBXO24 RPE COPS9 CSTF2 F10 S100A6 DRAP1 TXN2 HBG2 BAMBI DCTPP1 ILK SRP19 DNAJC8 LGALSL ZNF830 RPSA SNRPB2
Column: 41593_2026_2432_MOESM2_ESM.xlsx-Supplementary_Table_2-Unnamed_15

Genes (43): ARPP21 KIAA1755 ZIC4 SLC22A6 ITPRID1 COL1A2 JAM3 NGF NUPR1 HSPA6 VIT F9 TUBAL3 KLRC4 MYLK4 HOXA1 DPYS GDF3 AKR1C8 WNT16 ZIC1 GCM1 TWIST2 PTCH1 SCARA5 AGTR1 SRY C7 HSFX1 SLC18A3 SLC6A11 SLC6A13 FOXP2 GMDS FMO1 ADCYAP1R1 CXCR1 PID1 TP63 IGFBP6 IL23R MSMP ANKDD1B
Column: 41593_2026_2432_MOESM2_ESM.xlsx-Supplementary_Table_2-Unnamed_16

Genes (308): VIRMA SLC25A47 CTSC TDRD3 PDSS1 FZD10 SERPINB4 MLLT3 GLI1 NHEJ1 ERH CXCL6 AMPD1 PPIP5K2 POLR2G EXTL2 ZNF383 SLC1A4 ACTG2 EPC1 ZMYM3 PTCD3 CTHRC1 MXRA8 CD3E ATP5F1B TMSB4X LEPROT PCDH18 GLRX5 OGN SLC47A1 ARID3C KCTD10 FMOD MUTYH FGF1 TGFBI ECI2 NME2 SLC66A3 TRIL C5orf24 MYF6 ZCCHC24 ARPC5 MEP1A DACT1 EFCAB9 C4orf46 SLC13A2 NKD2 BPNT1 IMPDH2 FKTN AP1AR ABCB4 FAM110B GMPR2 ARPP19 BLID ANTXRL SSPN ADD3 PRKD3 WIF1 NAA38 KBTBD11 RBMS3 ARL13B SMAD5 MRPL52 FRZB ANKIB1 MRPL1 CAMLG WNK3 C9orf78 FOXD1 EFNA2 ZNF420 SHISA2 MBIP EHBP1 ASCC3 THAP2 UGT2B15 SRPX REDIC1 NR3C1 PCDHGA4 RASL11B FUCA2 HSD17B4 TMEM238L GHRHR ZNF224 ZIC2 RORA KRIT1 MRPS14 FOXQ1 CISD2 AGMO CHRNA5 EIF2S3 HDAC2 RPL26L1 PADI3 ZNF704 POLK KIAA1210 RNMT PLPP3 FHL3 GPX8 GLT8D2 CYP1B1 MGP HNRNPD MCM6 MAPRE2 SLC25A37 CAT SYNPO2 EDC4 EXOSC9 PCDH19 SENP7 UQCC3 PTH2R ZDHHC17 TMX3 FBXO8 CHD9 ZNF501 RIPPLY1 CDCA7 STT3A SDR9C7 SPRY4 TAB2 SPRED2 OLFM4 GALNT7 CEP83 APELA APIP ARHGAP28 CMBL DNM1 SRD5A3 B4GALT7 RGS13 PKD2 MMP2 TAS2R50 NEK3 TMEM132C ZNF222 UBE3D DPM3 FASTKD3 YAP1 MBD5 ZIC5 PIGB DHX33 PRDX4 NOLC1 ZNF853 KCNK2 KLRC3 KDELR2 STK32C XPNPEP1 OLFML3 ASIP GNG12 DPT DDAH2 LGALS1 IRAK3 POP1 BPI LYRM2 TSPAN11 CLYBL ZFHX4 SUB1 METTL8 PFDN4 ASPN PDHX MAP2K6 OSTC CPNE3 TMEM167B TOR1AIP2 CBLB SMARCE1 GGTLC3 RMDN1 BRF2 HLTF CMTM1 CDKL5 TMEM200C LTA4H TRMT5 ANKRD60 SLC32A1 ANGEL2 PLCD4 TBPL2 ABRAXAS1 CCND2 NT5E ANPEP CHCT1 KIF16B CLEC4A LAMA4 JMJD1C PTBP2 CASS4 RNF2 TTLL8 PTCHD1 PTGIS TBCC SOCS1 ZDHHC9 TYW3 CCNB1IP1 ZNF322 MMUT RMP24 VCAM1 RPL39 HSPD1 NUP42 TOP2B SCN2B TSLIG3A SEC62 PIGF FOXC1 GNAS SGCB ZNF45 PAGE2B COL6A1 MEOX2 NDUFA12 EGFL6 POU3F4 XPNPEP2 ATP10D CACNA1G RMP64 TMEM154 IL17C DTWD1 SGCE RPS13 COPS6 PEX2 MARCKS PGAP1 MXRA5 ASB3 ST6GALNAC3 ETV1 YBX1 TBC1D23 THAP1 ACAA1 TPBG ZNF512 TMTC4 KCNV2 COPS8 SCP2 COL3A1 NLRP11 SLC35B4 SULF1 TMPPE EMILIN3 MSANTD3 SBF2 LAMA1 RPL12 DOK5 PYGO1 DKK2 ZNF699 KRAS TUBB MRPS12 PGRMC1 CXCL12 MFAP2 S1PR2 LRP1 PCCA PCDH8
Column: 41593_2026_2432_MOESM2_ESM.xlsx-Supplementary_Table_2-Unnamed_17

Genes (30): GSN PRICKLE1 PIGR RSPO4 GGTLC2 CCDC192 NDP ABI3BP ZNF385D SASH1 STAC2 HNF4G CABP5 HLF DDX43 WNT2 OR2K2 SCGN CLMP IGSF10 COLGALT2 INPP4B ADAMTS12 DAAM2 FMO3 SLC1A2 MLC1 SLC17A4 SLC13A5 CBLN4
Column: 41593_2026_2432_MOESM2_ESM.xlsx-Supplementary_Table_2-Unnamed_19

Genes (173): PTGER2 FGFR1 IL11RA KCNJ4 EPHB2 LOXL2 GXYLT2 PTGFRN PDLIM7 EBF3 CDH12 MT-ND1 DBX2 EVA1B POU2F3 NXNL2 ALX4 RAX HOXD10 ZHX3 PRRX2 HMX1 SLIT2 CNN2 KCNK15 SHISAL1 PCSK9 PHEX BNC1 FZD8 FGF18 ZC3H13 PLAC9 IL31RA AMER1 AXL ASS1 RUNX1T1 CCDC171 RHOD SLC6A2 TNMD DMWD COL8A1 ADGRG4 PITX2 ADAMTS15 GREM2 PNPLA3 TEAD3 AHRR GJA1 BICC1 CCDC178 FBLN2 BMP1 COL23A1 AHNAK TPST1 GLIS1 DACT3 SPINK14 COL5A1 SGCZ ANXA11 SLC35G1 GOLGA6L4 GOLGA8N PTGFR LHX8 P3H3 ABCB11 ANXA6 PRRX1 PTGES COL12A1 SRPX2 OR4D1 WNT5B SLC16A9 DIPK2A MBLAC2 PI16 KCNE4 FNDC1 SIRAL2 ANKRD33B FBXO17 ALOX15B LOX FBN1 SLITRK4 SIM2 HTRA3 PAX9 SPACA6 MEDAG RUNX2 PDLIM2 ADAMTS2 LRIG3 TLCD2 RSPO1 MAP1LC3B2 EDAR FBLN5 RND3 CLEC4F TTC3 TBC1D2B KHDC3L COL1A1 EPHB3 ACTRT3 ADH7 XG CDC42EP5 COL26A1 TH VCAN EPHA3 MEOX1 PAPPA ELN INHBA COL25A1 ELFN1 DCN C1QTNF2 OLFML1 ADAM32 SHOX ADAM33 PANX3 PODN FRA10AC1 NEK6 PDIA5 TMTC1 THBS2 WARS2 BARX1 ZNF703 COL6A6 C1QL2 MAB21L2 PTGER3 HSPB6 SFRP2 RNF175 FSTL1 COL6A3 PARVA AFF2 TMEM119 PNLIP FGF7 SETBP1 CNN1 CCDC86 C1QTNF7 TNS1 MPHOSPH10 CRABP1 VWCE CES1 SMARCA2 HAS2 MYOF PTH1R TBX15 EMILIN1 ITGBL1
Column: 41593_2026_2432_MOESM2_ESM.xlsx-Supplementary_Table_2-Unnamed_20

Genes (257): C2orf92 NPY5R PREB SULF2 SHISA3 BCOR KCTD15 MN1 MADCAM1 OR2A1 TRPC4 NPY1R MC4R RPF2 C20orf173 AADACL2 RHOBTB1 TBC1D3B UNC119B FOXP3 SMYD1 GRIN3A CEP164 ALG9 KCNJ3 COL6A2 NEU4 TBC1D32 SUGCT IFI27L1 NUTF2 HHIPL2 TMEM26 ZRSR2 LRRC47 ANO7 TRIM60 KISS1 INHBB TENM2 BCORL1 C1QTNF1 GULP1 ZNF615 SLC35B3 CPA6 FOXC2 HHAT ISLR SIPA1L2 ST6GALNAC4 CSH1 SYDE1 FMR1NB PKDCC FBN3 ARSH SPDEF ATXN1L UBP1 JRK ZNF483 PIEZO2 EFCAB3 TTLL12 IRX1 IK NEGR1 EAF1 SLC22A8 NSMCE1 HIF3A ANKRD39 CREB3 PDZRN4 DGKA HOXA2 RND1 EFNB1 F2 U2AF1 DCAF8L2 ZNF181 HYPK ADO CACNG8 RASSF8 ANKRD33 RRP15 TPR HSD17B13 SERPINA1 ZNF580 SARDH MUC19 KRTDAP MYC OGFOD3 OR2J2 ZNF805 HTR2C TMEM212 SLC41A2 MED20 HHIP BCCIP EFEMP1 CDAN1 GSE1 PHF23 MECOM MT-ND5 ZNF134 STARD9 SRXN1 NFATC4 MTMR1 CEP19 FAT4 CACNB1 SLC41A3 CYBRD1 MAP10 HACE1 OR2A25 ZNF665 CSMD3 CLU TPRX1 STAT6 PCDHGB4 DEDD AQP5 OR10H1 CYLC1 DNTTIP2 NSUN6 DBR1 SEL1L2 ADAMTS10 CARD16 TRPC7 APCDD1L PAPPA2 ARID5B FAM53A RBBP7 IQCM GABRA5 KCNJ15 BRINP3 SVIP GCGR ATP8B3 CTSE TLE3 URAD GALR1 MFAP4 AASS PHKA2 KCND2 RSF1 GRID2 C12orf75 PPP3R2 PCDHGB2 DOCK5 LUC7L3 ZNF324B PLBD1 AMBP CCDC22 DPH1 NELFE GCNT4 ITPRID2 ARSB VGLL2 TMEM272 KANSL1 MMAA LRRC31 STEAP4 EBPL NR1I3 MT-ATP8 SBSN PRR16 ROM1 EBF2 CLDN19 FOXL1 PRPF40A DEXI TPCN2 CCDC102A ELP1 ULBP3 DPY19L1 CAPN6 DRD3 OASL PNISR PKNOX2 TRERF1 SMAD3 C3orf22 SERPINB8 FABP3 KLHL26 REPS2 PDE1A OBSCN CA10 CA9 TRIM65 ZNF622 NMUR1 FGF11 HORMAD2 KCTD14 NMD3 KTI12 TTC31 CCDC63 MAP7D3 NYNRIN TCEA3 NKAIN2 GPR20 USP27X CD300LG MPDU1 SMIM10L1 RAB3D LEPR KCNAB3 OSR1 ALKAL1 MAFA TMEM135 SLC5A11 UBE2E3 ADAMTS1 CNPY4 LGR4 LRRCC1 FAM228B HOXB2 NKTR ZSCAN23 MYOM1 ZNF70 TRPS1 CEP250 MPPED1
Column: 41593_2026_2432_MOESM2_ESM.xlsx-Supplementary_Table_2-Unnamed_21

Genes (224): MAST4 SPOCD1 PEAK1 JPH2 EOMES STC2 RBPMS2 PDGFRB MYL9 ITPRIPL2 LPP FLNA TBC1D1 EFCAB5 APOA2 ADAMTS4 COX4I2 NXPH4 F2RL2 PDE8A MEF2D FN1 SYCP2 DENND2A VSTM4 SLC6A12 PLXDC1 PCK1 OR14J1 FOXB1 SLC6A1 DCBLD2 PPFIBP2 SEMA5A RAB7B GUCY1A1 LCN2 TMEM89 RNF152 PLA2G5 CCDC102B CDKN2B NHSL2 ARHGEF17 EHD2 HAAO TRPC6 SYTL2 FAM229A ADCY3 TRAF5 ARHGEF12 HEYL IFIT3 ADCY5 EPS8 PLCL1 CCDC194 GEM PTEN SFTPA2 CORO2B CFHR4 CFHR3 GP1BB C11orf96 HIGD1B LAMC3 MPRIP IL34 FAM9B OR2B6 FAM162B MESP2 PELO SEPTIN5 SEPTIN4 THY1 APEX2 OAZ2 RBPMS LTA CRACR2A CLEC11A GPER1 HPCAL4 PLEKHG2 ACSBG1 PDE1B ADRA1B MUC7 STAT4 PPP1R12A RAD51B SPON1 OR2AG1 CALD1 EDNRA SLC6A7 LIX1 CNOT12 PDE3A NT5C1A NOTCH3 GPRC5C SPECC1 HIC1 WDR87 ADORA2B EPS8L3 IGFN1 DCDC2C CD248 TRPC3 ANGPT2 ERN2 ROCK2 NAB1 CA4 CACNA1C BGN CPE SLCO1C1 SULT1E1 COL4A1 PFN3 CRYBA4 PLEKHH3 BCKDK FBXO47 NPB OLFML2B ADRA2B PEAR1 OR51E1 SH3KBP1 ITGA11 RRAS2 IL1R1 DCUN1D3 ZEB1 DGKB CCN4 TFPI SCN4B KCNJ8 RHBDL2 GABRR2 GUCY1B1 MS4A5 HRC PHLDB3 LIF GRM3 ADTRP TMEM94 MYLK ZNF641 UBE2E2 RAP2A FKBP5 RGS16 RGS5 TAGLN ADRB3 CCR10 ABCC9 HES4 DBNDD2 C9orf153 SH2D3C COL4A2 GABRD ANO3 SLC51B EXOC3L4 SORBS3 TGFB1I1 S1PR3 PTGIR RASL12 GPR176 ECE1 NRIP2 CACNA1S SERPINE1 EBF1 GBGT1 VCL FHL5 MFGE8 RFTN1 PAG1 MOCS1 MYO1B DBI OR10H5 GJC1 KCNMB1 S1PR5 PTP4A3 PDE8B APOL5 CYTH3 FERMT2 ECM1 SYTL4 FANCE ARHGAP10 ASB2 SLC38A11 IGFBP7 PPARGC1B HIP1 SEPTIN7 TNN OR14A16 AVPR1A ITGA1 DOCK10 ECM2 UACA DLC1 KCNAB1
Column: 41593_2026_2432_MOESM2_ESM.xlsx-Supplementary_Table_2-Unnamed_22

Genes (57): MC5R PLA2G2A TRIM10 MYH3 MYOD1 EEF1A1 MYL1 FAM9A HSPB3 MYBPH CSH2 APOC3 SIM1 TBX5 PHOSPHO1 NR0B2 SERPINA4 XIRP1 SPTA1 TRIM55 GYPA APOB NKX2-1 SLN MYH8 NLRP4 HAND2 RPS15A CTAG2 ALG10B GATA4 PITX1 CST1 RPL21 FGG TPT1 ATP1B4 RPS27 HBE1 MT1G DEFB1 TNNC2 SERPINA6 HBZ PAX7 ITIH1 MYH7 MYOG OR2M2 FGA GC C4orf54 SLC4A1 MYL11 MYF5 FOXA1 IL40
Column: 41593_2026_2432_MOESM2_ESM.xlsx-Supplementary_Table_2-Unnamed_23

Genes (190): OAF SOX10 MMD2 SUN5 HDAC4 ART3 NYX NAPEPLD PACSIN3 VAX1 CDH19 CEACAM16 GPR37L1 ENDOD1 ADGRB3 SPATA6 LPCAT2 KAT2B DEPDC7 C1orf198 PMEPA1 ENTPD2 RASGEF1C PLP1 STRA6 PPP2R2B ITGB3 VGLL3 MTNR1A LRRC8B DTX4 SECISBP2L RAP1GDS1 ADAM23 PLXDC2 DLX1 TMC6 GRIN2B LNPK ALDH18A1 TBX22 RHOJ DIP2B RAP1GAP RXRG DUSP4 FADS2 FAM78B MEGF9 FOXD3 ABCD3 CGAS GPR83 BCAS1 CASR BMP8B SLC5A12 P2RX6 GRIK3 HMGA2 CHST3 LMTK1 DHH PHLDA3 TENM3 PLEKHA4 ADCY6 QKI ITPK1 OLFML2A PARD3B LAMC1 FOXN2 STOX2 MAP3K1 ARHGEF4 MAP4K5 APOA1 TMEM144 STARD13 SLC35F1 TMEM132B USP53 GRIA2 MICALL2 PLCE1 DST DMD FOXE3 ABCA8 GFRA3 FHDC1 TMOD2 NR2F2 HEPACAM GPM6B OPCML CTNNAL1 GATM P2RY1 MAP4K4 MT2A POU3F2 CTDSPL RNASEH2B ITGA4 HSD17B14 LAMA2 PRIMA1 PGCKA1 GAB4 RHEBL1 IGF2BP2 EGFLAM SLC16A12 CTXND1 COL28A1 CFAP20 TTPA ZEB2 LRRTM4 ARHGAP23 CTNNA3 WIPF1 COL20A1 MAN2A2 LRRC4 GAS7 AFAP1L2 PLAAT3 BCAT2 COL19A1 ACER3 SNX18 ARPC1B TAFA5 ANGPTL4 ANKRD44 GNG2 PLXNB3 COL5A3 SERPINB9 MAEL ELOVL2 CYP2J2 PLEKHG3 ILDR2 SLC17A3 CPA1 PLA2G4A ASPNAT CADM4 S100B FOXD2 GALK2 PHLDB2 GINS3 TMEM92 EMP2 ARHGEF10 ERBB3 MOXD1 SDK2 SLITRK2 LAMB1 LPL ITGA6 HAVCR1 CCL24 ACSS1 GPR17 GDPD2 EGFL8 MTR SHISA4 GAREM1 FSTL5 SMLR1 CAPN5 SCN7A AHR CLN8 MMP15 NID2 RAP1A NUDT4 BZW2 PMP2 TEAD1 EFCAB8
Column: 41593_2026_2432_MOESM2_ESM.xlsx-Supplementary_Table_2-Unnamed_24

Genes (2089): NDUFV1 OGDH YY1AP1 PHF21B SS18L2 NAGK ZDHHC20 GRTP1 RPS6KB2 MED9 ZNF814 EIF3C TTC27 PELP1 ATG4B ZNF37A CDKAL1 EIF2AK2 CEP290 CCDC152 EXOSC10 EIF4G1 PYGM CUL4A MAP3K2 ANAPC16 PCTP DRG2 MIMS1 LY6G5B ZYX PUS1 UBXN2A NACC2 USP25 ATP5MGL PLIN3 SEC61A2 YEATS2 NMS TTC9C FBXL20 INTS15 PRPF3 STIMATE INTS2 NCK1 ZYG11B USF3 SLC22A2 SKIC8 CHSY1 YWHAE ARFGAP3 SLC27A3 DNAJB6 EPM2A EIF2AK1 ADD1 PHF8 HMG20B PMPCA BICD2 WWC3 SEPTIN2 GORASP2 ZNF783 MNT TUT7 ARHGAP12 CNNM3 SNX4 ELP4 KHDC4 RNF216 ARMCX5-GPRASP2 TAF3 TRA2B ASCC2 SLC27A1 ARIH2 CUEDC2 MID1 SCAMP3 STAT5B PSMC2 PTPN1 KLC1 LSM12 UBR1 ZNF3 HECTD1 NCOR2 SEC11A YIPF1 ZNF785 PGPEP1 BBS1 SMG7 KANSL2 LIAS DDX59 QRICH1 HLCS ZNF791 OTUD7B VPS51 POU5F2 VAPB ZNF776 MED16 UBN2 RPS4Y1 GLE1 PRPF6 MRPL33 ZNF30 SUDS3 SUFU ZNF846 TBC1D3I TRMT61B WDR86 KCTD2 MAMLD1 ANAPC7 GNL2 BICRAL SCAF4 C3orf62 MSL2 PRKACA KIF7 HHIPL1 PSMD9 DAP3 EIF3L UBR4 TEAD2 NEURL4 CUL5 GATD1 PHF12 MRI1 CTTN PPP2R2D P3H4 MCC CEP104 GPBP1L1 OR10R2 EFTUD2 USP33 GNA12 PPP1R36 NSD3 TATDN1 MRAS PPP1R37 CNIH3 DENND6A KLHL22 SKIC3 NUP214 KLHDC1 NUDT9 ZNF57 OTUD3 NMT2 GTPBP3 CLASRP PRR3 KIAA1614 KAT6B IP6K1 SFT2D1 CACNA1I PTCD2 PTPN9 SLX4 SEC14L6 PHYKPL UPP2 GAPVD1 ZNF680 HSF2BP FOXK1 PXMP4 ZFAT DDX31 SCFD2 KIAA0232 C2CD3 ANP32A LRRC75B VPS33B FLAD1 ELAVL1 TXNL4B HMGCL COG8 SDF2 ZNF346 DNAJB14 TULP3 ABCC10 NEU3 NOL8 TRPM7 AIFM2 TMLHE GSPT1 ACVR1C ITCH CHD8 CDX1 BRAF RLN3 NMNAT1 EPN1 KCNG3 USP49 PRR12 NAA20 SUCLG1 PACS2 TYSND1 NPIPA1 UBE2R2 ADAMTS7 CHD6 RIDA COMMD1 TIMM9 STYXL1 ZNF80 PCGF3 SRP68 USP32 GOLGA2 TBC1D13 ZNF423 CLEC16A YLPM1 NBPF15 UNK HSPA4 TVP23C MON1B TTC23 CSAD NSMAF ERCC2 ZNF136 STK35 TADA2A HAT1 PATE2 GIPC1 ABHD8 SPEN BFAR HNRNPA1L2 USP9X NR1H3 VMP1 SPATA33 GATAD2A ZNF317 NHLRC2 SLC16A2 RALGAPA1 NAE1 VHL DOCK1 ANKHD1 VKORC1L1 MLEC RNF115 TRIP4 GPATCH8 PTK7 MUCL3 DNPEP TLK1 KDM3A RABGEF1 USP39 PIKFYVE ARMC5 DMPK GOLGB1 ANKLE2 COQ8B PPIL3 SEC23IP USP7 ACSF3 ZGLP1 TAS2R31 XRN2 ZNF148 DCAF10 PEX26 ACSM5 KRTAP5-11 PPP2R5D FBXW8 DIP2A DYRK1A UBQLN4 NOMO3 FXR1 CYB5B IPO7 MED1 UBR5 FAM151B GNL1 FUS UQCRC2 GRAMD1A AP2A1 SLC25A17 OR7A17 SND1 TUBD1 ZBED8 AMFR WDR6 ZFP91 SMN1 SMG1 CAPN7 DIS3L2 PCGF6 PPP6C VTI1A NSFL1C SIL1 ZFYVE21 TOLLIP SLC4A1AP CHP1 GTF3C5 ZNF746 KPNA1 TUBGCP6 MAGT1 PCDHGA10 ARL8B NBDY SMG6 TYW1 SLC25A39 KDM1A AP3M1 ZNF587 C19orf47 PPP2R1B ZSWIM4 ARHGEF9 UBAP2L PEMT MIER2 COG7 DHDDS TAOK3 ARHGAP35 INTS14 LPAR2 WDR45B POLG2 C1orf50 PDPR PARP11 PSAT1 DHX34 IRF3 MBTPS2 UNKL GSTM1 ZNF146 CDKL3 DHX35 CD99L2 AFMID NCBP3 STARD7 EIF3CL PDS5A MDN1 TRPC4AP DIS3L REEP3 DTX2 BTF3L4 NCOA5 SUMF2 TAF12 SEC63 FBXW4 VAV2 PROCA1 PNPLA7 TOP1 PI4K2B DAB2IP ARMH3 FAM149B1 PARP4 ZNF79 HEXD ZNF700 RAB1B SPIDR NUP160 ATXN2 MFAP1 TNPO2 PIAS4 ZC3H18 RAB35 PTPN23 COQ5 UPF3A HMG20A AP1G1 PPP6R2 ZNF326 DHTKD1 ZNF787 NFATC3 LYSMD4 AKAP8L RPN2 TMEM267 RANBP3 SLC35E2B DAP YTHDC1 ZNF445 DFFA ZKSCAN5 CCNT1 SFI1 INTS3 NCKAP5L ERGIC1 SZRD1 SLC12A9 RPA2 SETDB1 DLD NELFB PI4KB ZNF678 ZCCHC10 NSRP1 RBBP4 ARX SMURF1 RNF17 PPP2CA MLXIP NDUFA10 NAA35 MGMT MAEA IFNAR2 SOCS7 MIA2 DHX37 ANKFY1 MSH3 FSCB TRIM27 RNF121 PPP2R5E RSBN1L ANAPC5 RSPRY1 TESK2 ARHGEF1 UBE2Z CNOT1 XIAP COPG1 NDUFAF5 CAAP1 WTAP SUCLG2 YBEY TRAPPC11 EFL1 KHDC1 TSC2 MTG2 FBXO48 ISG15 SCT WDR11 METTL2A POLR3A LYRM4 FATE1 C1orf159 ASB12 ATG2A WDR24 HNRNPUL2 TMEM248 ADIRF ZNF594 NUDT22 PKN2 TENT4B TMEM201 CHPT1 TOMM40 AMBRA1 DCAF6 ZNF397 POFUT2 CDK10 PLIN1 RABL6 ZNF587B ZNF652 HOOK3 RAB5B TPD52L2 CMTR1 ZNF202 SLMAP HABP4 SIRT5 PCED1A PUM2 FAM114A2 HNRNPM C14orf93 MSL1 ZNF616 PPFIA1 NF1 HM13 ASH2L TPP2 C2orf42 TMEM254 MRC2 MFSD2B PSME4 PDPK1 MTHFS ANXA7 PIGT DHX57 SAFB2 DICER1 ABCB10 ZNF469 ITFG2 DMRT1 STX8 TMEM63B CASQ1 FAM237A KDM4E TOB2 SLC44A2 RMDN3 UBA7 LZTR1 TMX2 RBSN NR2E1 COMT NCSTN SGPL1 ZNF709 DHX30 EIF2B3 ARHGEF18 SMARCAL1 TUBG2 TRAF3 SLC27A5 ZNF23 RAB12 VPS16 ZNF135 SLC30A9 KANK2 ZNF74 CTBP2 TMEM120A RSL1D1 IRF2 RPTOR MTDH FAM156A GID8 GCN1 BTRC KERA UBE3C CAPNS2 INTS11 CCDC32 CS TGFBRAP1 MLH3 GOLPH3L CLUH TPTE2 SCNN1D KLHDC4 FOXR1 NFIC RBM25 DGKQ PARN CHCHD3 SEPSECS DCAF12 NAA10 RHOT1 NCOA1 KMT2B BMS1 UBE2L3 TFCP2 TRMT44 TUBGCP2 ZNF692 SNRNP70 PRDM10 AACS ZDHHC1 ZNF320 GBF1 NEMF SAP30BP GANAB CCND3 PIK3R1 CAMKK2 VPS35L IP6K2 MYBBP1A DHRS7B SIK3 MGA CHMP1A WDR59 PRR14L PLEKHM2 YIPF4 FAXDC2 MORF4L1 ZBTB8A MRNIP KEAP1 BRD1 ANTXR1 ZNF653 HIBCH POLDIP3 PRORP SYNGR1 MT4 STX18 SLC25A26 PGBD4 RBBP6 ECD GMEB1 IVD MEN1 SUPT6H WNT8B KMT5B MAPK9 PRPF40B NIPA2 FRS2 TCF3 RALGAPB PPP2R3C EPG5 PPP6R3 NUDT4B TMEM265 OSBPL5 SLC20A2 SPICE1 LARP1 EPN2 GNPAT MARK2 PRCC RIMKLB RASA3 SETD2 TCF7L1 MRPL48 CDK5RAP1 IREB2 ATF6 SFPQ EIF4G3 RANBP10 SREK1 PIGL MPLKIP INSR MAD1L1 NUB1 TBL1XR1 CSNK1G1 DGKD SLC33A1 CSNK1D PBRM1 TRRAP SPAG9 ZNF26 BRD10 KLK7 NSUN2 SH2B1 SWI5 DNAJC17 OTULIN SCAP EWSR1 FAM117B SHISAL2A KCMF1 NBPF12 CNOT8 ATF1 PTDSS2 ZCWPW2 ZNF362 FAM193B KLHL20 UBE2K BMPR1A COG3 EVC2 VCX3A MIOS DIDO1 MPC1 DHX16 DNAJB12 DPY19L4 ZNF610 ADAR CPSF3 THADA POLD2 SPG11 NGDN SLC17A1 XKR9 NELFCD ELP6 BANP ZFC3H1 ZFY ZNF438 UBE2O TBC1D20 MCPH1 ASAP3 STAM2 ERCC8 ATP9B FAM216A GPSM1 PLCG1 BORCS8 UTY ZNF532 RPRD1B PKNOX1 METTL21C XPO6 POLR2J2 ADNP GGA3 TNKS2 CRLS1 ARFGEF2 HDAC8 IDE UBE2G1 INTS7 TNRC6B USP8 PRSS55 LARS2 KDM2A KMT2C RBX1 TSPAN3 FOXK2 SRSF3 NOL9 DNAJC3 MAPK1 COP1 STRN DMAC2L RALY COPG2 ANKRD52 IBA57 PC ACO2 TRIM13 RAD51C ANKRD27 FBXO33 CLPTM1L ZNF443 TBL1X ZNF33A DEPTOR PBX2 MACROD1 DCTN4 SLC39A9 AVL9 ARMC1 KMT2D GPR137 UTP6 ZNF182 DDHD2 CTAGE6 ST7L ANKRD13D RRP12 ZNF544 MAP4 ZNF462 RPS6KC1 CD164 BRPF3 CIZ1 PPIH TRIM56 MEF2B CWF19L1 DIAPH1 TAOK1 TFDP1 CIAO2A ZBTB1 RBM39 TET1 PRPH2 CREB3L1 METTL2B UBE2E1 OXNAD1 AP2S1 ZNF609 NPHP3 MPZL1 BAZ1B RHBDD2 MLLT10 VTI1B PGD TBATA SOS2 BRPF1 CFDP1 PRMT2 CPXM1 FASTKD2 PCNP YY1 WASHC1 NBPF9 ZC3H3 SF3A1 THOC1 ALDH6A1 RIPK1 NDST1 CHMP3 ITPA FIZ1 MSANTD2 IPO8 DKKL1 SHPK VPS72 PRKDC ZNF557 BTBD7 TLE2 TMEM161A RASA4B ZNF251 POM121 EEF2K DCUN1D2 KCTD1 MTHFD1L TSLIG3C PCF11 MXD4 NOC3L TMEM8B TRAPPC9 LRRC45 FOXRED1 NAT10 MED27 RGL2 SFXN4 GPR173 TEN1 KHDRBS1 MAP4K3 REPS1 NAA25 PIPOX RNF150 PIP4K2B FBXO42 NCOA6 SLC35E3 PRMT3 SMG9 RAB8B RAB3GAP2 HFM1 HNRNPR USP20 ANGPT4 ZNF419 DYNC1LI2 PHF2 ZNF133 GARIN1A TOR1AIP1 ZNF638 ZNF721 MRPL42 KIAA1328 ORC3 KMT2E MKLN1 DNAJC30 NUFIP1 RPIA PPP1CA STAG2 ADK TAF1 TRIP10 NAA60 CLEC2D SH3PXD2B TP53 SLAIN2 TMEM14B AXIN1 PAM16 EXOC4 BTBD2 RBM10 C19orf38 ZSWIM5 TMEM242 PRKAG1 AARS2 PISD ENTR1 BRD4 FOCAD UBTD2 NCLN ZNF304 RNGTT MTA3 SEC24C RAPGEFL1 TUT4 NOBOX SP110 RMDN2 MRPS6 PRMT7 RINT1 ZC3HC1 ILRUN XPO4 MTHFR MALSU1 RNASEH1 ZMPSTE24 ANO6 UPRT KRT12 NFIX ERI3 CERS3 AEBP2 PITRM1 ING5 IST1 SDHC INTS6L TMEM259 DDB1 G3BP1 ATG13 SEC22A DHRSX UMAD1 FARP2 MTAP STAT1 LRRC4B ATP6V0E1 KRI1 SCGB2B2 SETD5 HELZ SLC23A2 SDHA TASOR KIF5B USPL1 DGCR2 CCAR1 ZNF398 NUCB1 CSRNP2 PRR13 TSEN54 NMT1 ERCC6L2 UNC13D ZNF510 CIMAP2 METAP2 SUMO4 LONP1 ANKRD23 CCDC107 USP10 DGUOK EIF1AY B4GALT5 LYRM9 DHX32 GEMIN4 ZNF142 MAU2 CCZ1 EXOSC7 KAT7 RANBP17 MDM4 COL16A1 RNF8 ZNF839 ALKBH1 BTN2A1 LASP1 TK2 BPTF TTI2 POFUT3 BDP1 ARID4A FBRSL1 PLOD1 NBPF20 CUEDC1 TBC1D5 CHMP4B ZNF114 GTF2IRD2B PARP6 ZNF618 SEC24A PTCH2 DPP9 GNB1 EMC3 CHLSN HDGFL2 USP48 ISY1 INTS4 ZC3H7A TNFRSF8 PARD6G RXRA LRRC41 RPRD2 POM121C DEAF1 NADK BRMS1L WDR27 GPATCH1 POU6F1 PCDHGB6 SUZ12 IFFO2 FBXW11 CUL4B POLR3C MROH2A HAUS5 CNOT6 NUS1 PDCD6 MVK JMJD7 FAM133B DCAF17 MCAT APOO IQCN SEC16B DAZAP1 AAAS NSD1 ZNF407 UBE2V1 CRTC1 PRRC2B YWHAQ OPHN1 FRMD7 PSMD11 TRAF1 NCOR1 ZNF782 TIMM23 TRIM16 ZBED4 PRTFDC1 NCKIPSD ATG10 DDX55 STAC3 PAN3 POLR2J3 CCDC97 ARL9 TRIP11 MAVS NAPB MEGF8 GCDH CCDC142 SRRM1 ZNF350 CNOT10 ELP3 IGBP1 DNASE1 USP9Y TBC1D17 RPAP3 CYP4V2 ZNF91 TGIF2 DGCR8 AARSD1 SP1 PILRB IFNAR1 UBXN2B WDR48 KRT6B SPATS2 INIP ZMYM4 MBNL3 TRAP1 ATXN2L MBTPS1 RSRC2 CMIP ATP9A PAAF1 CTBP1 PMF1 TTI1 AQR UIMC1 GTF2E2 XXYLT1 GANC OR9A2 ZCCHC17 TDP2 SEH1L SPPL3 ASZ1 MRPL37 ERBB2 UBAP1 GDI2 ENOPH1 COG4 ZNF707 COA1 LZIC INPP5A NUP43 SMO FOXRED2 TRPV1 NCOA3 ATRN PPP2R2A SUMF1 FGD1 SLC25A24 GPAT2 ACAD11 TRAPPC10 RBM4 CAPZA2 IQSEC2 CAMSAP1 NEO1 DPM1 RCOR1 ZNF518A NAXD SLC44A1 TAF4 ZNF691 SEC23B ADIPOR2 EEA1 MRPL34 ZGPAT SEMA4B KANSL3 TEX36 SIGLECL1 LTBP3 PCBP2 DNAJC2 DCP1A DNAJC7 POFUT1 NVL TXNDC12 PAIP2 ARNT WDR31 RTEL1 NUP98 CDC123 TRAF2 KLC4 ZNF12 PRPF4 SLC25A41 NOMO1 SREBF1 ARHGAP1 BTN1A1 NIPBL CC2D1B KLK10 CREBBP ZNF786 KLHL21 RRP7A KAT14 FASTK PRPSAP2 CARS2 IDUA PAK4 TUBGCP5 VPS50 RNF10 KDM5C TMEM245 CAND1 CCT4 ITFG1 STX12 CLP1 TUT1 FKRP LCOR ZNF442 STX4 PIWIL2 PRKRIP1 PLD3 PXDN THAP8 INAFM1 LRIG2 WDR20 PITPNC1 EXOC1 TIPIN HDX CASC3 PTPA GET3 ZFP64 FSTL3 OLA1 SIN3A CDS2 ZNF506 PPT2 THRA OR14K1 LHPP KYAT1 GLB1 UPF2 ZNF549 ATAT1 ZNF235 ARID1A GIGYF1 FAM13B WDR70 ALDH7A1 AP1M1 WDTC1 NDUFV3 TAF8 RPAP2 GBA2 PANK2 NANOGP8 TENT2 WASHC5 UBA2 MRPS21 STK32B ST3GAL2 HGSNAT PTHLH SPINDOC ZNF268 CDR2 MAPK8IP3 MFSD11 SYNJ2BP ZNF875 DDI2 STARD3 EXOC2 PTGDR2 SPPL2A CEP350 RFT1 SMARCD3 CLPX SLC35A1 RAB4A COMMD10 DPP8 RNF31 PRR4 AP3S2 EEIG1 R3HDM4 AHDC1 TM9SF4 FBXO38 XRCC6 ZBTB35 AGO2 VILL PPP5C FUBP1 SFMBT1 WDR46 LUC7L RAB2A SLC38A9 RPA1 GTF3C2 KPNB1 SHOC2 CASK POU5F1 MED15 DCPS RGN TTC38 PRDM15 ZNF658 TIMM29 BCL2L13 MTM1 ZNF701 ELMOD3 ZER1 GLRX3 MAX ZNF559 QRSL1 INTS9 LRPPRC CCDC134 HTT ZCCHC8 CBL MIA3 MED6 ZNF75A CWF19L2 PINX1 EIF5B SULT1A3 ACACA OXSR1 MRPL45 RAD52 GNE ZNF471 TATDN2 FBXO46 USP26 CLNS1A TBL2 AMELY NOL10 SPTLC1 GATAD2B PXYLP1 GEMIN5 ZHX2 CHRNA7 YTHDC2 NBPF1 ATAD2B TLK2 MRPL20 GOLGA8B TAMM41 FOXJ3 ZMYM5 PPARA ZNF558 PARP16 ASB7 THNSL2 CSNK1A1 KAT6A FAN1 TMEM184B PEX13 IMMT ETHE1 SARNP HDHD2 GTF3C1 NCK2 HUS1B MTCH1 RAB10 NPLOC4 ARHGEF2 ATP5F1A UBE4A UQCC1 SMARCB1 STAT2 TLE1 PSMA5 RIN2 FAF2 ZNF347 MTIF2 TMED8 ACIN1 LBP SMARCD2 CAPN2 SMARCA4 OR1C1 DERA CLPTM1 BAZ2A BCL7C NFYC FBF1 WRNIP1 CHODL CCDC144A APOL2 THRAP3 DDX3Y MED26 ZDHHC18 HGS TRUB2 ZFYVE1 VPS52 ABL1 LANCL2 HEMK1 KDM5D S100PBP ZNF777 RABEPK PSMA6 C6orf89 PRSS3 SAP130 SFSWAP MYH10 VPS37C PIGU MBTD1 NF2 RABGAP1 ZNF75D INPPL1 ZDHHC7 STRADA PRUNE1 UBE2N PDSS2 CLIP1 ZNF780B AKAP13 SNX1 NRDE2 ETFA FAM222B PPCDC CLDN15 XYLT2 CPT1A ACOX1 MSH2 SP2 RAB8A GK3 CUL1 SMYD4 EEF1AKMT1 MARF1 WDR13 GINM1 ZNF254 CCDC7 RNF169 ADCK1 PPP2R1A TMEM165 LTN1 OCLN DNAAF5 USP37 ZNF283 CLCN2 PKDREJ TIMM44 GRSF1 DNAJB11 LIME1 LARP4B STK24 MPPE1 N4BP2 KRTAP10-4 ITPKC VPS45 ACTR3B UBE2D2 ANKRD16 PRIMPOL TMEM11 SAMD4B PLAUR FNBP1 PPP1R12C PIP5K1A DDTL RPS6KB1 LOXL1 CTPS2 SLC25A43 EIF2AK3 GTF2IRD2 WDFY3 SFXN1 FTO NTN5 IGDCC4 CDADC1 SZT2 SMIM12 LCMT1 ATRX R3HDM2 TYW1B ZNF547 DLG5 EVL SELENOO EIF2S2 SRP54 PXK KPNA6 EEF1AKMT4 ZNF236 STAU1 SLC35A3 GLG1 NSMCE2 ZNF592 SCAMP4 HAUS7 GATC TRIM37 ACTL10 NSUN4 ZNF586 LRP6 POLR3E TEF PHF20L1 NINL GTPBP1 ERCC5 SF3B3 CAST ANKRD13C NPIPA9 TEX22 ALG8 SLC66A2 TCAIM NOMO2 PSMB2 ACAD9 COX19 PRKACB SIN3B FAM234A PSEN1 NDUFS1 MGRN1 ANKRD11 SS18L1 ORC2 MAPK6 REV1 MTRES1 KNOP1 BLTP2 RNF43 POLR2H PPM1D USP34 INPP5B TTC7A ZNF562 CAD PITPNB SPOP EIF3A OR8D4 MYO18A INO80E ATXN10 IWS1 GABPB2 PLD6 ECPAS MLLT6 STAMBP CSRNP3 SCARF2 UBXN6 ALG1 DENND4C AQP8 ATG12 CYP7A1 ZMYND19 RIN1 IBTK CDK13 ASXL1 SRCAP DHX8 CRTC3 ARHGAP21 PDCD11 GPALPP1 DRG1 USP30 EXD3 ZC3H4 BBS4 SULT1A1 SAMD8 PHF20 OLFM2 CLCN3 SNAP23 ALG11 ERGIC3 CRAMP1 P4HB ANO10 PAFAH1B2 MAP2K4 AFF4 PLCXD1 RAB22A RBM14 SYMPK UGGT1 PUM3 GAK MRPS18A CHIC2 C6orf163 ZCCHC2 ZFP30 UBR2 ATG2B LETMD1 TTC17 UCP3 ATR SNX27 LMTK2 GPKOW ZNF84 SPAST ZNF417 SETD1A PGAP2 ACOX3 UBE2I SMIM10L2B IQCB1 INPP5E RBM33 ROCK1 GPN1 UGGT2 AP3D1 PEX14 NOP14 RNF40 ZNF551 DCAF5 METTL16 SYNGAP1 PCDHGB7 CTNNA1 SUPV3L1 GEMIN8 LETM1 PHC1 NRBP1 TMEM131 ZNF14 RAB1A ADAM2 HSCB TMEM50A PANK4 CYP27C1 ZNF248 SART1 IL18BP FIGNL2 MAML1 AAMDC MRTFA GYS1 CDK12 PHF21A NPRL3 KCTD20 UTP4 SPECC1L ERLIN1 PDXK NBR1 TCF20 PMS2 VIPAS39 ZNF500 DNMBP GTF2H2 RTF2 POU2F1 ZNF429 TRAPPC8 ACAD10 NOM1 PRDM11 FTSJ1 INO80D NPIPB12 ENTPD4 CRYZL1 EIF4E2 SRPK2 FAM120C B4GALNT2 SMOX POGZ DDX19B D2HGDH POLM KLHL25 MATN2 POMZP3 SF3B1 ASH1L EGLN2 RBBP5 TASOR2 SLX1A KCTD13 RBM6 EEF1D FNDC3A ZSCAN32 ARPC1A GLYAT SCTR NBPF11 CASP7 FBXO34 BORCS5 MCM3AP BRWD1 PRRC2C GOSR1 ANKRD46 CMPK1 ADAMTS13 CHCHD6 MAP3K10 SMC5 KDM5A EAPP PTPN11 BRF1 MIER1 PUM1 TMEM216 CCM2 SKIC2 PLAC8L1 SPG7 RTF1 AKT2 VPS54 MYO15B HERC2 NXN SEPTIN9 HECTD2 PSMD12 TMEM168 GNL3L MAP3K14 SKI CYP20A1 OR56A4 NFX1 NADSYN1 SART3 FBXO28 GON4L ZNF461 VPS41 KATNBL1 AKAP10 STK25 NLGN4Y ZC3H7B ATF6B ATF7 CCDC126 HDLBP NFU1 MOB1B RAD17 DEPDC5 RAB40C URGCP PRKN TSLIG1 NOP56 BRD3 APPBP2 LRRC57 POLR2B GPBP1 WIPF2 ETF1 WDR37 PHLPP2 SDHD FUBP3 ZNF793 ZNF431 OCRL EHMT1 RIOK3 E2F5 PPP1R3F STX5 RNF38 XPNPEP3 TP53BP1 MAP2K7 DCAF1 CD96 C16orf95 ICE1 PPM1H INTS1 MORC3 PSPH ARHGEF7 SETD3 ZDHHC6 PPP2R5C CPNE1 ARIH1 SAR1A MED4 CTNNBIP1 PPP4R3A MAN1A2 NAA50 MAGED1 CSNK2A1 L2HGDH SMIM7 DCAF15 CRK ZNF573 CHD1 SLC2A10 UBOX5 RNF170 NKAP MPHOSPH6 MTOR MYO19 SUCO EMSY SERINC5 CERS5 DPY19L3 GALNT17 THOC2 EPS15L1 HEXA TXNL4A RAB28 TTLL3 SWT1 NOP58 C1S ZCCHC14 MED13 LCAT PRH1 ZNF197 UBE4B ANKS3 CPSF2 UROS IGSF3 TEKTIP1 CEP162 ARHGEF40 BABAM2 UPK2 ZRANB1 BIRC6 MIGA1 TXLNA ARMCX4 ZNF554 ZNF282 SCAF8 GNPDA1 ABCF1 PAFAH1B1 TMEM41B CCDC12 VAMP7 NPEPPS NFKBIE FNTB NIBAN3 ZZEF1 PPP2R3A EIF4ENIF1 FN3KRP TYK2 INVS DCAF8 SMN2 RAD54L2 SIRT1 VPS13D RSKR UBE2V2 FXR2 ACSF2 TSG101 RASA2 SLC66A1 MTMR14 ZNF627 SLC30A3 TNRC18 TBC1D22B SLC35A5 EGFR DNMT3A BCL2L2-PABPN1 ASAP2 SDHAF2 ATAD3B SRSF4 OTUD5 RPS10-NUDT3 BSDC1 HIPK2 ZNF526 APBA2 KLF17 HUWE1 ZFAND6 CA11 CREBRF PRDM2 NUP88 VPS26A EXOC7 TIRAP RLF ZNF16 MARK3 MYL5 BRWD3 ZNF226 RCC1L AZIN2 COX16 ALDH2 ZBTB7A TXNRD3 TXNRD2 OGT RNPEP RETREG3
Column: 41593_2026_2432_MOESM2_ESM.xlsx-Supplementary_Table_2-Unnamed_25

Paper: PMC13724278 (part 2 of 12)
